Gene lists read by software from the paper's tables and supplementary files (Rummagene). Names were converted to human gene symbols, whatever the organism studied; row order is not kept.

Genes (97): ALDH1A2 ARC BHLHE41 BMP7 BST2 CCL18 CCL2 CDH11 CDKL1 CLCA2 CMPK2 CSTA DDX60 DDX60L DHX58 DOK5 DSC3 DUSP8 EPSTI1 ETV7 FGFBP1 FHL2 FOSB GATD3 GEM GPR87 HERC6 HSH2D HSPA6 IFI27 IFI35 IFI44 IFI44L IFI6 IFIT1 IFIT2 IFIT3 IFITM1 IQCN ISG15 ISG20 ITGB4 KDM6B KLK7 KRT14 KRT16 KRT6B KRT6C LAPTM5 LSMEM1 LYPD3 MX1 MX2 NPM2 OAS1 OAS2 OAS3 PEBP4 PKP1 PLEKHG2 PNLIPRP3 RAC2 RBP1 RIGI RSAD2 SAMD9 SAMD9L SCGB1A1 SCGB3A2 SERPINB3 SERPINB5 SLC15A3 SLC47A1 SMIM11 SOX2 SPRR1A SPRR1B SPRR2D SPRR3 SPTSSB ST20-MTHFS STON2 TAF4B TGFBI TLR3 TREX1 TRIM14 TRIM29 UGT1A6 USP18 VSNL1 XAF1 ZNF185 ZNF34 ZNF555 ZNF77 ZNF844
Column: mmc2.xlsx-Top100_variable_genes_in_hAOs-Top_100_variable_gene_list_determined_by_standard_deviation_mean_in_hAOs
Caption: time points (Figure 5A), although most genes showed good correlations in gene expression levels (**Table S1**)  Table S1. RNA Expression Levels (TPM) of All Genes in Seven Human 3D Alveolar Culture Samples, Related to Figure 5

Genes (98): AIMP1 AP3S1 ATP5F1E BCAS2 BCCIP BLOC1S2 BRIX1 CASP3 CCDC25 CCDC59 CDK1 CDK7 CEBPZ CHMP5 CISD1 COMMD3 COPS2 CSTA DCPH1 DNAJC19 EEF1E1 ELOC EMC2 ERGIC2 FKBP3 FOSB FRG1 GNG10 GPBP1 HAT1 IFT25 KRR1 KTN1 KYAT3 KYNU LAMTOR3 LIN7C LSM5 MAGOH MCTS1 MPHOSPH6 MRPL13 MRPL42 MRPL47 MRPS10 MRPS18C MTIF3 MTREX MYCBP NAA15 NDUFA5 NDUFAF4 NIFK NUP37 ORC4 ORMDL1 PCLAF PDCD10 PNPLA8 PUM3 RBIS REEP3 RLIG1 RPA3 RPF1 RPL22L1 RPS27L RSL24D1 S100A7 SACK1B SCEL SCFD1 SCOC SERPINB4 SH3BGRL SHOC2 SIK1 SKA2 SKIC3 SLU7 SNRPB2 SNRPE SRP19 SSB STXBP3 SYF2 TAF13 TANK TCEAL8 TCEAL9 THOC2 TMEM167A UBE2V2 UCHL3 UFM1 VTA1 ZC3H15 ZNF124
Column: mmc4.xlsx-hAO2-variable_genes_in_hBOs-Top_100_variable_gene_list_determined_by_standard_deviation_mean_in_hBOs
Caption: example, most of the DEGs observed in h3ACs were not substantially altered (Figures S5E; **Table S3**)  Table S3. RNA Expression Levels (TPM) of All Genes in Seven Human 3D Bronchial (Airway) Culture Samples, Related to Figure 5

Genes (483): ABL2 ACKR4 ACOD1 ACSS2 ACTB ADGRE1 ADRB2 AFF1 ALDH1A2 ALOX5AP ALPK1 ANKRD22 ANKRD33B APBB1IP APOL1 APOL2 APOL3 APOL6 AQP5 AQP9 ARAP2 ARRDC3 ATF3 B3GNT2 BASP1 BATF2 BBC3 BCL2A1 BCL2L14 BIRC3 BMP2 BMP3 BST2 BTBD19 BTN3A1 BTN3A2 BTN3A3 C3 C3AR1 C4A CACNA2D2 CALR CAMK1D CARD16 CASP4 CASP5 CCL11 CCL19 CCL20 CCL3L1 CCL4 CCL4L2 CCL5 CCL7 CCL8 CCNB1IP1 CCNL1 CD164 CD37 CD38 CD53 CD69 CD74 CDC14A CEACAM1 CEBPB CFB CHAC1 CHI3L2 CITED2 CLC CLEC4A CLEC4D CLEC4E CLTRN CMPK2 CPEB3 CREB1 CREBRF CSF1 CSF2RB CSF3R CSRNP1 CTSC CTSS CX3CL1 CXCL1 CXCL10 CXCL11 CXCL16 CXCL2 CXCL6 CXCL8 CYBB CYLD CYP19A1 CYP1A1 CYP1B1 CYSTM1 DAPP1 DCP1A DDIT4 DDX60 DDX60L DENND1B DHX58 DICER1 DNAJB4 DOK3 DTX3L DUSP1 DUSP16 DUSP6 DUSP8 EGR1 EIF2AK2 ELF3 EPC1 EPSTI1 ERN1 ETS2 ETV3 ETV7 EVI2B F8A1 FADS1 FAP FCER1G FCGR2A FDCSP FGR FH FILIP1L FLCN FLRT3 FNDC3A FOS FOSB FRS2 FST FYB1 FZD4 GADD45A GADD45B GAPT GBP1 GBP3 GBP4 GBP5 GCA GCH1 GEM GLIS3 GNG2 GNG5 GPR65 GPR84 GPX2 GRB10 GSDMB H1-0 H1-2 H2AC18 H2AC6 H2BC21 H2BC4 HCK HDAC9 HELZ2 HERC5 HERC6 HESX1 HIVEP2 HLA-A HLA-B HLA-C HLA-DRA HLA-DRB5 HLA-E HLA-F HP HSH2D HSPA6 ICAM1 IDO1 IER5 IFI16 IFI27 IFI35 IFI44 IFI44L IFI6 IFIH1 IFIT1 IFIT2 IFIT3 IFIT5 IFITM1 IFITM2 IFITM3 IFNAR2 IFNB1 IFNL1 IFNL2 IFNL3 IGSF6 IKZF3 IL15RA IL1A IL1RN IL2RG IL32 IL6 ING1 INHBA INSIG1 IP6K3 IQCN IRAK2 IRF1 IRF7 IRF9 ISG15 ISG20 JAK2 JUN JUNB KANSL1 KCNJ2 KDM2B KDM6A KIF21A KLF4 KLF6 KLK10 KRT81 LAMP3 LAP3 LCP1 LCP2 LGALS9 LGMN LILRA6 LILRB2 LRP4 LY6E LY96 MAP3K8 MARCKS MB21D2 MCTP2 MIER1 MMP8 MPV17 MT-ATP6 MT-CO2 MT-CO3 MT-ND3 MT2A MUC5AC MX1 MX2 MXD1 MYD88 N4BP1 NAV2 NBN NBPF10 NBPF14 NCOA7 NEDD4 NEDD9 NEFL NEFM NEURL3 NFIL3 NFKB2 NFKBIA NFKBID NFKBIZ NLRC5 NMI NR1D1 NR1D2 NR3C1 NRP2 NT5C3A NUAK2 NUB1 OAS1 OAS2 OAS3 OASL OGFR OLFML2B OLR1 OPTN OTUD1 P2RY13 PADI2 PARP10 PARP12 PARP14 PARP9 PATL1 PCGF5 PDE4D PDGFB PELI1 PER1 PER3 PFKFB3 PGC PHF11 PIK3R3 PILRA PLA2G4C PLAAT4 PLAC8 PLAUR PLEK PLEKHA4 PLPP3 PLSCR1 PMAIP1 PML PNLIPRP3 PNP PNPT1 PNRC1 PPM1D PPM1K PPP1R15A PPP1R3C PRICKLE2 PRKD2 PSENEN PSMA4 PSMB8 PSMB9 PSTPIP2 PTGER4 PTGS2 PTK2B PTX3 RASGEF1B RASGRP3 RBP4 RCAN1 REL RELB RGS2 RHOH RIGI RIPOR2 RLF RNASE2 RNF149 RNF19B RNF213 RPS12 RPS6KC1 RSAD2 RSRC2 RTP4 S100A11 S100A12 S100P SAMD9 SAMD9L SAMHD1 SAMSN1 SAT1 SCD SCGB3A2 SCN3A SDC4 SELL SEMA3A SERINC5 SERPINA1 SERPINB2 SERPINB9 SETD5 SEZ6L2 SH3BGRL3 SHFL SIRT1 SLC12A7 SLC15A3 SLC1A3 SLC25A25 SLC39A8 SLC71A1 SLC8A1 SLFN5 SMURF1 SOCS3 SOD2 SP100 SP110 SP140 SP140L SPAG9 SPECC1 SPRY2 SRGN STAP1 STAT1 STAT2 STAT4 STRN4 SYN1 SYNE1 TAF4B TAFA2 TAP2 TAPBPL TASL TDRD7 TENT5A TEP1 TET3 TFEC THEMIS2 TIAM1 TIPARP TLR1 TLR3 TMEM140 TMEM62 TMEM71 TNFAIP2 TNFAIP3 TNFSF10 TNFSF13B TNFSF15 TPP1 TPSB2 TPT1 TRAF1 TRAFD1 TRANK1 TREM1 TRIM21 TRIM22 TRIM31 TRIM36 TRIM38 TRIM5 TXNIP TYMP TYROBP UBA7 UBD UBE2L6 USP18 VEGFC VGF WARS1 WAS WASHC2A WIPF1 WTAP XAF1 XBP1 ZBP1 ZBTB10 ZBTB20 ZC3H12A ZC3H12C ZC3HAV1 ZFP36 ZFP36L2 ZMIZ2 ZNF217 ZNF280D ZNF292 ZNF462 ZNF536 ZNF555 ZNF844 ZNFX1
Column: mmc3.xlsx-venn_diagram-Gene
Caption: DEGs in our h3AC models, 26.8% were confirmed in infected human tissues (Figure S5D; **Table S2**)  Table S2. List of Differentially Upregulated Genes in SARS-CoV-2-Infected Human Lung, h3AC, Vero Cell, Calu-3 Cell, and Caco-2 Cell Lines, Related to Figures 5 and S5

Paper: PMC7577700
